Paper: PMC5050448
Source: Rummagene, which extracts columns of genes from supplementary tables. Genes are given as human symbols even where the study used another organism, and not in the table's order.

Column: srep34730-s4.xls-p-value_0_05-SeqName
Caption: Supplementary File 1
Genes (950): RWDD2A, FAM221A, PCDH7, MAPKAPK3, SLC9A5, DZANK1, TACC2, VTI1A, ABCB11, THBS4, ATF7IP, PALM, IQCF5, SRRM2, DRD2, CASP2, YRDC, MTG1, MSI2, SELENBP1, SALL4, OR2AT4, P2RY10, TDRD12, CEP57, PPCDC, ARHGAP18, NSF, NRIP1, ZNF618, UBE2L6, TGM1, POMT1, CBFA2T2, NKX2-8, EHBP1, PTTG1, DHFR2, BCOR, XIRP2, RUMY1, AP2A2, APTX, PRKCI, ALPG, MXD1, SNRPA1, ELK1, NBEAL1, LCE3D, YJU2, NCKIPSD, SNRNP48, CD163L1, EGFL7, VSTM2A, LRR1, PAXBP1, MAN1B1, USP18, ZNF114, SLF2, TRIM43, P3H3, HM13, ZNF285, ALX3, PPP1R1A, RASGRF1, TIPARP, WNT3A, RGS7BP, KIAA0586, RNF115, NIN, ANK1, FLVCR1, POLE, RAD51, OR5D13, EPHB4, RAB4B, DMGDH, TMC4, CCNT2, KCNE2, MFSD8, KLHL40, LCN6, TTLL9, GXYLT1, CD46, SPIN3, RGS20, RTL8A, IRF8, DPF3, AKR1C1, URB2, LPIN1, L1CAM, YAP1, SLC22A6, FKBP1A, CGA, TGFBRAP1, MRPL52, SETDB1, FOSB, PRB2, ZDHHC18, CRELD1, OR52N5, CLIC4, SYNJ1, BMP7, IL17F, CDCA2, YTHDF3, VAMP8, PCP2, L3MBTL4, RAD1, C1QTNF5, ZFP90, CDYL2, SMC4, AGTRAP, ARL13B, TMEM100, HECTD2, SARDH, PRKCH, SIK1, LRPPRC, SYTL1, NPW, RPUSD1, KCTD12, EFCAB7, ZCWPW2, TNKS2, DCAF13, FAM3C, NOP14, TRIM14, PIKFYVE, SNPH, HSD17B7, GPX3, RNFT2, ABCB9, SLC46A3, C2, ZNF267, PPP1R9A, BUB1, ING5, ADORA3, TFB2M, CCNA1, ANKRD53, SNRPD3, DIAPH3, HAUS8, NADK, PRELID1, CSF2RA, HAS2, EVL, GSK3B, CAPN12, KANK4, ZNF672, AGAP3, CARMIL1, HIVEP3, EPHA8, RAF1, XG, TSPO, ST13, IDH3B, GPATCH2, CAMK2D, IPO9, ANP32E, MYO16, NAPG, GPALPP1, CDKN3, THBS3, MUC4, TMEM54, TEX28, MMP25, ZBTB11, CEP57L1, CMKLR1, PDZD2, RUFY3, NPRL3, CALCRL, RPS6KA2, C2CD5, HLA-DRB5, TARP, POPDC1, FZD7, MYO9A, TOLLIP, KLHL42, AIPL1, PRAMEF1, OCRL, OCIAD2, GPER1, BTBD16, F9, FSTL1, METTL24, NPY1R, NR1I2, TMEM120B, INPP5F, INVS, TMTC4, F10, ITGA4, SYN2, OR2T8, CYP2S1, SPINK1, MPP1, LGR5, DICER1, NPTX2, CPED1, NAV1, SLC13A3, P2RX4, COG4, MTCL1, PLXNA4, CCDC69, WWC2, GOSR2, ASMTL, PRSS16, SP3, KDM5B, FRMD3, LRRC34, CTBP2, PSMD6, CDK5R1, SYNM, PTGS2, SMC2, RAVER2, JPH2, OTULINL, GIT1, APOBEC3D, SOX17, VSTM2L, RIGI, FAM216A, CCL26, RPS5, COL23A1, EPHB2, TAS2R40, LIN7A, PDGFD, DIPK1A, GRK7, C10orf95, ITGA6, PKHD1, GGA2, INPP5K, WRAP53, TMEM236, ITGB3BP, EPC1, EXOC5, SLC38A6, COMMD2, CEP85L, KREMEN2, NCEH1, CRIPTO3, PCOLCE, HNMT, HEATR5A, ZFX, ZBTB24, TAF4B, GPM6B, DPCD, KRTAP2-2, MANBA, FSD2, RNASE8, TRMT61A, PRR7, CCDC6, ZDHHC8, ACSS3, NOD2, FRMPD4, GDF15, GCOM1, GZF1, ZDHHC24, NEK11, C1orf159, TTYH1, BTN3A1, ZNF365, DHFR, UNC5C, INTS6, INAVA, SGO2, ZNF44, PARPBP, BAIAP2L2, SLC18B1, AMIGO1, CASP7, SGSH, MEGF9, FAM9C, PLCXD3, DNAH12, METTL15, PLEC, IQCH, RBCK1, LEMD1, FOXL2, MICAL2, MKLN1, MUC16, ERCC6L2, RBM38, KCNMB4, EMC10, TLE4, TMEM217, HSF1, TSPAN1, FRMD4B, NPTX1, SPATA13, ANKS4B, TENT5A, ZNF576, E2F7, LYPLA2, GSTCD, NRBP1, KCNK15, CDC42SE1, CD99L2, ZWINT, MED23, GTF2IRD1, ZRANB3, DIRAS1, SUPT20H, MFAP4, STX1A, SIRT4, WNK3, SPRTN, DMBT1, ZBTB48, C2orf68, ARHGAP21, HJURP, ZNF558, B3GAT3, SPATA22, EEF1AKMT2, PRKCG, PTP4A1, GPX2, PTK7, IGF2BP2, ZNF883, MASP2, SPATA7, SGPL1, ADGRA3, GDAP2, TRIM45, MTSS1, MRPS5, SLIT3, EPYC, CD274, HOXD1, SYNPO2, AHNAK, SLC6A2, MPPED2, KIF25, DIS3L2, TMT1A, MORN1, TGM2, GPATCH11, PYDC2, SULT4A1, H3-3A, SUSD4, ANKRD1, B4GALNT4, IL5RA, IL24, PSD3, TUBG2, CDO1, GPNMB, USP7, IPO11, CCDC138, MPHOSPH6, KDM8, PRP4K, SSTR2, STK33, BTBD18, SAMD4A, FKBP8, NR1I3, IL17RE, TMEM154, ARHGEF4, NEK2, LTBP3, USP17L2, CATSPER3, CRYBA1, ABL1, CD40, LRG1, TOMM40, VWA3A, CEACAM4, HSD3B2, FAM110A, RNF175, SMARCC1, MICAL3, SEC24A, RHEX, BRI3, CIITA, PPFIA3, BFSP1, LGALS2, LGR6, TNIP3, HSPB2, KIAA1958, PIGQ, ASIC2, HOXB3, EIF2B3, MBOAT4, WNT5B, NSMCE4A, TMPO, MYRF, ZNF879, MED4, ZBED4, TDRD10, PTPRC, TTLL4, MLXIPL, GPR19, ZNF74, LMNB1, CCNE2, RNF113B, E2F2, PPARA, ZNF648, STK35, NFKBIA, PKDCC, SEL1L2, SPOCK2, PBX3, KCTD13, LRBA, FDCSP, CD209, EFS, ANGEL2, KCNK17, KGD4, YEATS4, IP6K3, FOXQ1, MARK1, AQP5, SIGLEC15, MMP27, PLEKHG4B, AKNA, C17orf67, DAPL1, ABCE1, H2AJ, BRIP1, HSD11B1, SMR3B, XPO5, NTSR1, LDAH, SHANK3, TRIM72, ZMAT3, UQCC1, MPHOSPH10, BCL3, POLM, TMEM68, PAQR3, NAIP, SLC9A1, HERC3, DCAF17, TBC1D10A, USP27X, KIF24, FGFBP3, EBI3, DLGAP5, DNAH9, FMC1, SHROOM3, PAQR9, SAE1, HLA-DRB4, KRT35, RSPH9, ZFP64, PAXIP1, RAB11FIP4, FSHB, PECAM1, PER3, SNAI3, IL13RA1, OR10A6, OR10H4, HLA-DPB1, TNFRSF10A, CCDC116, CCDC102B, PLK1, AGO3, ANKRD13C, C14orf119, MAPT, PLAAT4, GNAI3, MEN1, RHOB, SHTN1, PDLIM5, GLB1L, BAG4, TRPV4, TNFSF9, PHC1, ZNF148, ZNF823, C12orf60, PLIN1, MCTS2, PPHLN1, ANO6, OSBPL8, ZNF805, KRT8, EMID1, SOAT2, LRRC28, TRIM46, MOSPD3, CSNK1G2, CGN, NXNL2, LTF, RIMKLB, TBR1, PCYT1B, PSD, POMGNT2, UVSSA, CDKL3, RAD54B, RABEP2, SLC1A2, MLNR, PCDH11Y, SHROOM1, GNG4, OR52B6, IRAK4, CYP3A7, SEMA5A, RECK, MLPH, GTPBP8, TRIM59, KIAA1328, PALM2AKAP2, MLF1, FCER1G, USP2, WDFY2, PITX1, ARHGEF28, DUSP22, ARMC2, UBAP2, VDR, OGN, ZNF30, DENND4C, SEL1L, MRAP, ADAM33, CLMN, ARHGAP5, FHAD1, PCYT2, HMGXB3, NKAIN1, GSTK1, FGF14, DXO, FRMD4A, HOXD9, H2AC20, E2F5, CD6, IBA57, DKK1, BBIP1, SULT1A2, CPLANE1, ACVR2B, GK, SMAD9, BSPRY, C21orf91, CBX1, FSIP2, IFI6, SKA1, LCN12, MELTF, KLHL13, SNX22, SLC9B1, PRIM2, CLSPN, ESPL1, ARMCX6, NHSL2, RAD51B, VSIG8, C12orf42, BID, DIAPH2, SALL1, ST3GAL3, EAF2, GRIN2C, MYT1, LY9, ARL13A, PSG5, ZBTB26, CKLF, CENPE, CIBAR2, SMCR8, SINHCAF, ZNF532, VWCE, LMCD1, ADAMTS9, ZYG11A, SAMHD1, ANKRD13B, YBEY, C20orf96, FASN, MRPL10, PHKA1, DNAJC27, CCDC33, SDCCAG8, CCDC171, FAM186A, HELLS, CLASP2, AKR1B10, OGDHL, TMEM106A, TRIM66, IL2RG, TAPBP, ZNF747, ZC3H7A, ZNF550, IQSEC2, CYP2E1, ANO1, RBM20, RAE1, PRR5-ARHGAP8, JMJD7, TCP11L1, ZNF721, OR52D1, CDCA7L, BLZF1, MPG, CILK1, BCKDHB, TMEM74, FBXO44, YY2, PPAT, TMEM86B, LIN9, PAEP, ACTL10, PFN4, CHD3, ADGRL4, BCAM, ASPM, MAP7, FAM167A, RTN3, KIF20B, EPPK1, CYSRT1, BAHCC1, ABHD6, UBE3B, PCLAF, POLR2F, FAM91A1, CLHC1, GPR160, TNNT1, GDPD5, APC2, BHMT2, HBZ, C8orf33, INHBE, SRGAP2B, UBXN7, TTN, TRIM6, BTK, EML4, BAHD1, LIMS2, SLC48A1, SLAIN1, NEXMIF, AIRIM, LCN1, KLK13, ZFHX2, ZPLD1, DOCK5, UPK3B, TBX2, ABLIM1, NAT8, KLF8, GKN2, GFRA1, ZNF26, VRK1, IRAK1BP1, RGS7, FSD1, DDR1, SACK1A, LAMC1, HDX, SMCHD1, ZUP1, CEP95, HYDIN, RAPGEF3, BDNF, CCNE1, NLRP1, PBX4, THBD, MATN3, AGER, MMP1, ARPC2, KRT20, TMEM204, IFI44, PRDM1, EPHA7, HSH2D, NBEAL2, HSPA6, ZER1, PPM1F, PAGE2, PON3, TCF20, LRRC17, ADAT2, CHPF, NR3C1, NDST2, IFT88, PPP1R13B, PRKCQ, RBP3, PPP1R12C, TRIM68, GPR137B, FAM151B, DNAH10, AK8, KIAA0319, STRN, SMOC1, ELOC, RIPK4, KRT7, FEZF1, PDCL, ST6GALNAC1, ABHD15, MAPK8IP2, SLC5A10, ZNRF3, CNST, KCNIP1, CD82, CEACAM3, CAMP, STXBP5L, ODF2, HOXD8, SLC47A1, LRRC2, NPR3, MMP12, SYNGR1, AMMECR1L, ZCCHC9, MAPK10, CLDN16, SH3BP5, FREM2, NRARP, EGFR, NDUFAF3, INF2, PTPRK, FAM222A, BRD2, SCN11A, ARSA, SRF, CD302, ZNF286A, ABCC11, TTC16, NUP93, KRTAP5-4, PTPN2, SST, FXYD3, TTYH3, GPHRB, RASAL1, RGS14, RNASEH2A, ZNF100, SIGIRR, CAB39L, METTL1, SNED1, MAP2K7, HOXB2, STAM, CAV3, TMEM222, PDGFA, DSC3, PDCD1, LMF2, ALDH1L2, BCL10, GPATCH3, RBBP5, ANGPT1, DNAAF11, NELFB, SLC39A9, S100A2, MPZL2, ACVR1, C6, TRMT10A, PNO1, AFDN, TP53I13, MIF, CSNK1A1, MCM9, REN, ZYG11B, TRD, C19orf38, TRIM22, TSNARE1, RIOK3, NUDT18, MUCL1, PMS2

Column: srep34730-s4.xls-OCSC_OSC_log_ratio_4-SeqName
Caption: Supplementary File 1
Genes (194): PRR5-ARHGAP8, SH3BP5, HLA-DRB4, JMJD7, SHTN1, OCIAD2, MTG1, WNK3, TRD, S100A2, USP2, TTLL4, SNPH, CAPN12, LRG1, ADAMTS9, SLAIN1, TRIM66, TMEM222, EPHB4, ZFP64, RGS14, INAVA, ZNF672, SEC24A, SACK1A, HLA-DPB1, TSPAN1, NXNL2, HMGXB3, ABLIM1, HSH2D, RBM38, ACVR2B, CCDC6, UBAP2, NUDT18, PLAAT4, YTHDF3, SOX17, SYTL1, TMTC4, CPLANE1, NIN, DDR1, THBS3, EPHB2, SLC18B1, DRD2, KRTAP5-4, GOSR2, TNFRSF10A, FOXQ1, FAM3C, LRBA, RABEP2, OGDHL, HLA-DRB5, ZDHHC24, RIGI, SGPL1, P2RX4, EMID1, DNAH10, PPP1R9A, AFDN, MYRF, IFI44, RHEX, NSMCE4A, ZNF148, TMEM86B, B4GALNT4, RPS6KA2, AK8, ANP32E, ZNF721, MLF1, TRIM22, OR52B6, URB2, ZBTB24, MRAP, ZNF618, ACSS3, MAP2K7, VWA3A, CYSRT1, UBXN7, RNF175, PCDH7, MELTF, LEMD1, DENND4C, ZNF26, TTLL9, PALM, CBFA2T2, STX1A, MMP25, TARP, L3MBTL4, GDPD5, USP7, MORN1, PRKCH, H3-3A, SRF, ARHGEF4, SIK1, SEL1L, POPDC1, IL17RE, NPR3, ZER1, PIGQ, GGA2, TRIM46, CLMN, GPR160, ARHGAP5, EEF1AKMT2, FAM221A, P3H3, DPCD, TDRD12, DAPL1, YBEY, NEK11, OCRL, IFI6, PCYT2, NLRP1, EVL, VSTM2L, MPZL2, MRPL52, LTF, BRD2, ST6GALNAC1, LRPPRC, RASAL1, C2, SMCR8, TAPBP, CSNK1G2, TOLLIP, CGN, KIAA1328, RIMKLB, CD6, MAPK8IP2, MRPS5, MRPL10, AGER, CIBAR2, CCDC33, CLHC1, ZNRF3, BMP7, PPP1R13B, YJU2, MFAP4, LCN12, PTGS2, FDCSP, MUC16, SPATA13, LGR6, CEP95, TNNT1, DHFR2, ABHD15, KRT8, INHBE, LMCD1, POLR2F, SPATA7, IL2RG, UPK3B, KCTD12, C2orf68, CDCA7L, HIVEP3, CYP3A7, PRKCI, DIAPH2, METTL15, PTPRK, ALX3, UVSSA, ANKRD13C, ANO1, MAP7

Column: srep34730-s4.xls-OCSC_OSC_log_ratio_-4-SeqName
Caption: Supplementary File 1
Genes (71): PPARA, HSD17B7, KCNMB4, DNAH12, CGA, MYO16, PBX3, HOXD9, TMEM204, CD163L1, ZNF30, CALCRL, PAXBP1, GDAP2, PTTG1, METTL24, ANGEL2, F10, FOXL2, RAD54B, PPAT, KIAA0319, SCN11A, EPHA7, TMEM106A, BAG4, SYNM, BHMT2, NHSL2, ZWINT, ABHD6, PLK1, CRELD1, WNT5B, CAB39L, TMEM236, MPP1, EFS, C17orf67, IRAK4, OTULINL, PLCXD3, ZBED4, DKK1, FRMPD4, CYP2S1, TRIM72, DNAJC27, FKBP1A, GPATCH11, CEACAM3, ANKRD1, EPC1, OGN, SIRT4, LIN7A, SKA1, ESPL1, ASPM, CENPE, MCM9, CD302, CLSPN, BUB1, CCDC138, CAMK2D, LRRC28, RGS7, KCNIP1, PSG5, CDKN3

Column: srep34730-s4.xls-OCSC_7_8_OSC_6_log_ratio_4-SeqName
Caption: Supplementary File 1
Genes (1024): B4GALT3, PPP1CB, FAM47E, HOMEZ, SUB1, VANGL2, MYLIP, FOXQ1, THEM4, FBXW4, S100A9, NUP210, CTR9, CXADR, CMTM8, ATP10B, AGER, SMAD2, MAP2K7, ATG2B, HLA-DRA, PCDH7, RAD51AP1, YLPM1, FGFR3, MUC4, CASP8, MUC1, BEX1, NDRG2, SIGLEC15, CDH3, KCTD8, PDE6B, RNPC3, RHEX, PSD4, CPVL, RAB12, GGACT, TRIB2, NUS1, EYA4, LRTOMT, WWOX, ERP27, VWA5A, IMPACT, ABCA5, ZNF543, SLC44A4, TAOK3, LONRF2, ARHGEF4, SPSB2, DYDC1, EIF4E3, SLC25A29, ELMO3, DCAF11, MUC16, SLCO5A1, EXOC8, GGA2, PALM, IQCK, SLC35D4, CCDC88C, CDK16, MTCH2, BCAM, SAA1, DNAAF1, MTUS1, TRMT13, MRAP, AIF1L, SCHIP1, PLEKHG3, PDIA2, PTPN3, CIITA, GPR132, S100A1, SYNE4, ESPN, OSBPL2, DBP, SMOC2, MPZL3, WDR90, RAB3D, ANP32E, BEND7, TDRD12, GRHL2, TACSTD2, LMNA, ARHGAP42, CCL2, CLMN, CBFA2T2, CA13, CP, CTH, TRIM22, ARHGAP5, PPFIBP2, PLS1, PIGR, C22orf39, NEU4, TRMT61B, CGNL1, EMB, SAXO4, NUBP1, FAM174A, TMTC4, CYP3A7, PIK3C2B, CREBRF, CXCL3, CGREF1, NTNG1, OTUD1, LCOR, OR1B1, ZNF559, GMCL2, PPARGC1B, BTBD7, FAM185A, RAB19, PTGER3, SORL1, WDR86, TOMM34, PLPP4, SEMA4F, RNF183, RMND5A, NAMPT, PACS2, AGPAT4, EFNB2, PCDHA11, EGR1, PLEKHA1, BMPR2, EPB41L5, ANKIB1, KCTD9, DMKN, PTPRE, JCAD, RSPO1, SNRNP40, SLC35A2, HS6ST1, ACSL5, NUP43, CCDC34, MAL2, EPHB2, HPN, APOBR, MECOM, SMCR8, SCD5, KREMEN2, REL, ID4, ZNF300, GNLY, ZDHHC1, ZFTRAF1, UBASH3A, TRAPPC14, KCNJ12, C6orf163, PLCE1, HIVEP3, ZNF343, DEPTOR, ZMYND10, LPCAT2, CTSF, ANO9, B3GNT2, KIAA1328, KXD1, ANKRD62, JMY, ANKS1A, DNER, ZNF549, MOSPD3, ZCCHC2, FCHSD2, GJD3, LCTL, DHRS3, BMP7, ADGRB2, ANKLE2, LAMP2, SBK1, SPOCK2, RBBP8, CYP4F11, VAMP5, KIF9, MPPED2, COLGALT2, MPHOSPH9, KRTCAP3, USP39, PCYT2, CFAP300, SLC45A4, STK26, TMEM88, SHTN1, RBM47, NEK1, PKP3, NALCN, KDM7A, KIAA1217, MGAT5B, WFDC2, FAM20A, BORCS6, CLIC6, CFB, STRA6, APBA2, CYP3A5, KLHL41, EIF5, VAV1, PIGQ, KCNK6, UBAP2L, GPR160, SAA2, CFAP96, PPP1R2, TRIM29, SLC6A14, LRBA, VNN1, SLC22A23, UPK3B, MTR, AMMECR1L, TMPRSS3, CHD2, SIRT5, TRIB3, TMEM47, MYO5A, NR4A2, KRT8, RNF135, SELENOT, HLA-DPA1, C1R, API5, TTC23, CTRC, KDM6B, ARRDC3, FAAH, RB1CC1, RNF138, NEDD9, MBP, HPR, GYG1, APOL6, AFDN, BEX2, COQ10A, SOX9, CD101, ZDHHC24, RIOX2, ATRX, FAM209B, BIK, FBXO41, SERPINB9, PNKD, PER2, GPR143, SIMC1, CRISP2, HCAR3, TCEA3, RAB15, GNPDA2, PRKCH, NIPAL3, S100A14, SHC2, THRAP3, F11R, RHOU, DENND2D, PIM1, CSTA, PEX13, OBP2A, SLC44A1, HOXB5, GXYLT2, KLHL2, HID1, SLC71A2, MMP7, RHOB, SOX17, CFP, SACK1G, NPAS3, SRF, RNF213, ETFBKMT, HMSD, LRP6, ERMAP, RAB6B, HOXA4, CPT1B, EPS8L1, SCGB2A1, CFI, CEMP1, KLHDC9, B3GNT5, SPTLC2, ENPP1, KLHDC8B, MRPL10, PTH1R, PANK3, CLDN7, WNT7B, INTS6L, UBR4, DENND5B, TAB2, YJU2, GCH1, CBLC, DCDC2, ST8SIA4, FCRL6, CLIC5, VAMP3, RNF125, LSM14B, IMP4, KIDINS220, DTX4, ZNF721, CHAC1, STAMBP, SLC25A27, RAB25, FECH, PUM2, PPARGC1A, BCAS3, TASOR, SH3YL1, ZNF75D, DMXL1, ZNF596, PRSS16, PCDH19, DBH, WWP1, LAMA4, ZNF529, PJA2, CFAP126, THSD7A, PKNOX2, TUT4, MYB, LONRF1, AK8, DNAJC4, NDRG4, PRR5-ARHGAP8, SNAP23, ORC3, HSD17B11, RUNX3, S100PBP, PNN, CYLD, ZSCAN25, SELP, NCMAP, PDP1, CD40LG, VIPR1, ABCA3, TENM4, ARHGEF5, TM4SF1, SUSD2, ADAT1, SMAD3, ALOX5AP, CHST1, PXMP4, NOD1, SLCO3A1, CASP8AP2, ADPGK, AGR3, TP53I13, PAN3, ZNF304, MRPS30, L3MBTL3, BCL2, FRS2, ST6GAL1, MARVELD3, KLRC1, SLC16A5, TMC4, FMO2, SRGAP3, ANKRD36B, BCL9, TMEM86B, MARCHF5, SPMIP2, RMDN2, DMBT1, SDHAF4, ZBTB24, BOD1L1, ZDHHC14, ZNF25, COL9A2, ACP1, ABHD14A, NPHP1, SERPINA1, ODR4, ARHGEF11, TIPE3, PRP4K, TC2N, HLA-DMA, CCNA1, PYHIN1, AKT3, CEP95, SPINT1, AMMECR1, TIMELESS, SLC40A1, ARID2, CNBP, CLEC2D, ST6GALNAC1, CAPN12, CEP164, NR6A1, OFD1, TPD52L1, ADAMTS14, ENPP5, VANGL1, CD22, AFAP1L2, ALOX5, CSNK1A1, BCL11A, CACNB1, CMIP, ATP5F1E, GPM6B, RGS14, CRTAM, KRT14, PTPRU, MAX, ATF3, GRHL1, BCAT1, LTB, MOB3B, LAD1, AQP9, ARHGAP26, TMEM131L, FUT3, TBC1D8, NARS2, PEX14, FZD4, TMEM45B, SLC1A3, KRT83, ADNP, PCSK5, HSH2D, KLK6, MBIP, ADGRF1, CYBRD1, MTA3, SPTY2D1, CDH1, IGSF10, THBS4, IL2RG, SLC7A8, ULK4, L3MBTL4, S1PR5, PLEKHA4, EPCAM, ANKH, TCEA2, FBXL8, KCTD12, HLA-DQA1, VSTM2L, KLF5, CDC42SE1, SCARA3, PLSCR4, IL20RA, MAP7, RNASET2, FAM221A, LYN, SVIL, PCDHGA9, LRATD2, VPS13B, BICRAL, CA9, ADAM28, CLDN23, IL6ST, SSC4D, GPALPP1, AKAP17A, MARCHF3, NME5, PLEKHS1, HS2ST1, CD34, EPB41L4A, RFX1, ACBD5, GGTLC2, C16orf46, PFKFB2, ABI1, RSPH9, YTHDF3, BNC1, PTPN2, IFT38, KRT17, SYNDIG1, ACKR1, PHACTR1, NEK11, SPRY1, SH2D3A, SIRT1, CSNK1G2, UBA5, STIM2, PPP1R12A, CIBAR2, NELFA, SPON1, RILP, CFTR, HES1, EGR3, SEMA6A, CDC42EP1, COX19, FRAS1, BCL2A1, TNNI3, NTAQ1, FBXL18, HLA-DRB3, MKNK2, MORN5, KLK8, TXNL4B, LRRN1, MACC1, UGT2B7, LGR6, DTX3L, NIN, LRMDA, DIPK2A, CADM3, ORC4, CBLL1, RAB17, KLK11, CRYZ, LIF, CARD9, ANKRD13C, EFNB3, PTGS2, CCDC186, KCNAB2, RABGAP1L, ZMYM4, CA3, INAVA, GLOD4, COL16A1, MRPL43, EYA2, STK31, PHYHD1, TDRP, CHI3L2, CFAP263, TRD, CCL20, NTN4, C1QTNF6, RNF139, CA12, ITCH, SBNO2, TNFAIP3, CD74, USP2, HLA-DRB4, MELTF, PPP1R9A, PKDCC, ZNF783, TAP2, CSF3, USP15, VN1R1, C11orf16, KYAT3, USP43, ARHGEF6, CLDN12, DAW1, SECISBP2, TNNT1, EXOC6B, OTUD4, SIPA1L3, WWC1, CHAMP1, B4GALNT4, COL3A1, TRIM6, WNK3, SPATA13, GDAP2, SLC25A22, SKAP2, SPTA1, SFT2D2, RBM38, XRRA1, GZMA, SDC4, IDNK, GRAMD1A, SIRPA, PTCH1, HOPX, HAS3, CFAP70, TET2, CRACDL, MSLN, DRC12, DEPP1, DENND1A, CRYGS, THUMPD1, GRAMD2A, USP7, ST3GAL3, TTC17, CRIP2, KBTBD6, RNF2, BIRC3, CLDN10, MLF1, TSNAXIP1, SEPTIN8, SLC22A13, DOK5, TMEM120B, HOGA1, VTA1, BARX1, SCNN1A, CELF2, SCG2, FNDC3A, C3, CELSR1, RARS2, ZC3H13, MTAP, MT1G, SASH3, ARHGAP24, THBD, BTN3A1, DUSP23, RNF126, DRC11, ZNRF3, DYNLRB2, BHLHE41, DHRS12, SLC7A2, SLC30A9, STAG3, HLA-DPB1, IL17RE, CLDN11, MISP, PLCL2, TMEM203, OGDHL, TPPP3, RPS6KA2, EP400, DAPP1, LRPPRC, BBS10, CD200, IL18, SGPP2, NRCAM, IL4I1, COA7, POPDC1, RNF144B, CDS1, EPC2, SLPI, CFAP91, HUS1B, TSPAN8, CALB2, PI3, BCL2L11, ROR1, WNT7A, TPRN, DAPL1, SACK1A, NPR3, PDZK1IP1, SLC44A3, ME3, PTGIS, SOS2, NUDT18, GALC, EPS8, NLRP2, INTS14, TMX4, ORC2, PMS1, JMJD7, RSPH1, SDE2, HLA-DQB1, ALDH1A3, CCT6B, MAPDA, NFIB, NFIX, MTG1, LEMD1, PCCB, B4GALT5, PEG10, RIPK4, FZR1, ACTR3B, IFI44, DNAL4, HMG20A, HYDIN, AASDHPPT, ZNF787, NOL4L, BANK1, TNFAIP2, ARHGEF1, SETD7, ZNF557, AGR2, INHBB, RAI2, CXCL2, FYB2, SERPINA5, SH3PXD2A, LYPD6B, RBPMS2, RNF207, ITGB8, JAG2, MYBPC2, STAG2, ZSCAN31, KBTBD11, VWA3A, SH3BGRL2, FLRT3, NTF4, ZMAT1, TTC28, TRPV4, RASSF5, HLA-DRB5, PDLIM3, SH3BP5, SLC34A2, DNAJC19, ITM2C, KIF12, ARSD, DDN, PTPN6, COA3, DUSP22, IL15, PDSS1, FAM149B1, U2SURP, KDM4C, RSPO3, TNFRSF10A, ZNF148, LCN2, HDDC2, FOLR1, ZFYVE16, ARF5, APOBEC3G, FBXO11, ANAPC2, LINGO3, SERF1B, MGST2, WNT10A, IL17RA, CLDN1, RECK, ACVR2B, ESRP1, CXCL1, SERPINA3, MAMLD1, MPZL2, IGFL2, SCGB1D1, FCER1G, SACK1H, MIPEP, IRF4, KLHDC7B, ACSS3, PLAAT4, NCK2, OAS1, NOD2, CUL3, MAN1A2, SNX13, TNFSF10, SMO, STAP2, MTPN, RIMKLB, CEP68, PAIP2B, TEKT2, DENND11, SP3, SGPL1, MTMR12, NAPEPLD, KCTD16, CASP3, ISG20, RFX7, SPINT2, GSTA4, CDC42BPG, PDHX, CYP4B1, HLA-DMB, TMEM42, LIMCH1, TRMT61A, SASH1, ADA, TRIM38, RERG, TTC38, FOS, KRT23, ITGB2, RAB7B, KDM5C, HOXC4, EIF4E, MYO9A, PSMA1, BMP2, CFAP43, DDX10, ALKBH7, FOXK1, GPC6, ZNF641, ZNF322, DZIP1, PICALM, SMNDC1, SPATA6L, EFCAB11, GSTO2, FAM117B, FDCSP, ESR1, CNKSR1, OLFM1, FNBP1L, HLA-DQA2, DDR1, ZWILCH, CSF1, MBOAT2, LRIG2, ACY1, CFAP184, SIK1, LTF, CCDC8, LRRC56, MRPL19, PARD6B, ANKMY1, TTC39C, CXCL16, METAP1D, TNFSF14, CD83, ZC3H12A, PODXL2, KYNU, GREB1, CLHC1, NR1D2, BST2, SLC24A1, ZNF652, UGCG, ZNF217, MOSPD1, ARHGAP44, ZNF451, SIPA1L2, POLR1C, OCRL, WBP2, CHD1, ANXA8L1, SAA4, MSX1, PTGDS, ATP6V1B1, CLDN4, UTP25, FAS, NSA2, NSMCE4A, KCNC4, PDCL2, MYO5B, GRAMD1C, PHIP, HECTD4, BNC2, ABCA1, PIN4, CARMIL1

Column: srep34730-s4.xls-OCSC_7_8_OSC_6_log_ratio_-4-SeqName
Caption: Supplementary File 1
Genes (724): VPS37A, PHACTR2, DOK3, STX16, BAALC, NMNAT1, CDK13, SLC9A1, SMTNL1, TMEM245, GSTT1, NCAPD3, SDCCAG8, CA10, METTL2A, LBH, MACF1, LRRC17, TRPC4, AMZ1, LRTOMT, TEX29, CKLF, CENPN, EXOG, RPP21, PTTG2, QPCTL, EID2B, RASSF2, TMEM154, TNFSF15, PRDX3, COL6A3, IL7R, VSX2, PAG1, BOLA3, OAS3, MAPK12, AASS, TPX2, EGFR, NCOA1, HJURP, NSF, DZIP3, NDUFAF4, KIF20A, SSX2IP, PVR, SGIP1, PSG11, BCLAF3, POLH, KRTAP1-5, MASP1, EIF4E2, PPARA, CDC14C, ABHD5, GREM1, ZNF805, PPAT, DAOA, MMP3, FAM151B, OTUD7B, RSAD2, GALR1, CGAS, MSRA, CDK8, RGS20, NFS1, PER3, ELMO2, TAF13, MGLL, VEPH1, MYO16, SPATA33, B3GALNT2, VIPR2, NEK4, ASGR1, NFATC3, AUNIP, LRATD1, HAUS3, FEM1B, DGKH, RXFP1, SMC4, TUBGCP3, ARL13A, OR10K1, ZNF30, FIRRM, E2F6, KNL1, NHS, MEGF9, AURKB, FAM76A, SKA3, FOXL2, LIN7A, ZBED4, GNA13, WNT5B, NAV3, PTPMT1, MTNAP1, TGM2, NEIL3, KRTAP19-4, CCNE2, EBI3, CSPG4, KCNE2, SEPTIN3, ARL6, MCTS2, GSPT1, PTPRC, RNF216, BIRC2, NPTX1, GPATCH8, ZSWIM5, MCM8, SPINK1, TRAPPC11, POPDC3, ZSWIM1, GDAP2, DSN1, PLK1, KDM2B, CNNM1, SEZ6, MAPK8, CAMK1G, SGO1, ETFA, PSEN2, EBF3, ADPRH, FGFR1OP2, GLDN, HOXD9, CDCA3, NABP2, VPS33A, NDOR1, ELK4, CD164, MAP4, WDR37, PARPBP, CYP2S1, SYPL2, SEC31B, CENPH, APOLD1, PLGLB1, TRIM59, CHRM2, TSLIG2, DCAKD, NSDHL, SYNM, TEX2, PQBP1, SRRD, CCNB2, ALG11, HELLS, NAA38, KRABD4, CEP128, GTSE1, S100A4, WNT10B, PCYT1B, NDC80, NUP42, ACVR1B, TIPARP, CLMP, ASPM, STAM, PCMT1, OGFRL1, SPATA31A3, HDIP1, SPATA9, COX20, DLGAP5, FKBP1A, CDKN2C, PHLDA2, MMP1, DTWD1, WDR41, GNG3, SPC24, HPS5, CCDC138, TMEM200A, TRIOBP, PRSS3, ZWINT, FBXO10, RGPD5, NHEJ1, NT5E, WDR62, MYPN, RHBDD1, NDEL1, CCNG2, CASK, UBA5, HAS2, BBIP1, ZBTB8A, ALDH4A1, ANKRD16, SNX25, KMT5B, PEX2, PITX1, ALDH1L1, RNF222, LIX1L, UTRN, LMO7, GINS4, RBM33, SIRAL1, SLC6A9, AHRR, CDC25A, SPRTN, SLC35D2, TPST1, KHDC1, PSG5, SRR, UBR1, ADORA2A, PRC1, ELAPOR1, INA, SHROOM3, PIKFYVE, CLCN6, ZNF227, CDC45, MBD4, SMG5, NABP1, TMEM81, LYPD6, NTNG1, SLCO4A1, NEXN, CENPF, INMT, EPC1, CIT, GPR75, MID1, SLC22A4, SPOCD1, DYRK3, GDF11, CRELD1, HHAT, LRRC57, C1orf74, PRB2, MSRB3, ZNF347, NAA50, BIRC5, ZXDC, PROC, ZNF695, CALML4, MKI67, KIAA0319, ZNF701, TMEM217, AKR1B10, FAM169A, ZNF669, AKIRIN2, PRMT7, CCDC102B, LRRC2, CEP78, TMPPE, CENPI, SMCHD1, MAST2, NUSAP1, RNF17, KIF4A, NCAM1, FKTN, TESK2, KCNJ8, JADE1, ICE1, RBM15B, DIP2A, NLRC5, ITGB3, SH3TC2, PIF1, COX7A1, CTSC, NRGN, CEP55, PSG3, LRRC8C, EFS, GTF2H2C_2, ASPH, NDE1, HMBOX1, SCUBE2, ABLIM3, PLCB4, GPATCH1, SKA1, ELP6, ANGPT1, CDCA5, TRIML1, SMAD9, CENPO, LTBP2, OPN3, VBP1, PRR20B, CD274, GSKIP, PRKAB2, TRMT10B, RCOR3, BTBD7, KBTBD3, FAM24B, ZNF419, KIAA0586, HOXC8, GOLGA7, PRLR, NDUFAF6, ZNF318, CDCA2, TRIM31, TYMS, HIPK1, IRAK4, HOXA9, CCRL2, BTN2A1, KIF9, PTPN2, CHST3, SACK1D, MCM6, ELAC2, SSTR1, CCDC150, ABL2, ZBTB26, HOXD11, C5orf34, MTRF1L, GREB1L, HEATR5A, ZNF44, LRRC15, CPED1, SUGP1, CENPU, BRAT1, CDC25C, ZKSCAN7, KCNC1, TCF19, UBE3D, MTAP, LYLDT1, MBOAT4, PDE8B, TTC4, POLA2, ADHFE1, HECW2, CHST2, RC3H1, DIPK1A, EIF2AK3, OPA3, FRMPD4, SELENOV, LRRC28, MFSD8, C4BPB, INPP5F, HACD1, TMEM74, CLSPN, YAF2, PTCD3, PRPF38A, APOOL, NUP210L, NAAA, ZNF677, CAB39L, RRAGC, PRDM2, CD163L1, RASA2, ABHD6, CDKN3, SPIN1, RTKN2, TSLIG1, HYDIN, CDT1, PRDM1, CYP20A1, PIGL, A2M, OGG1, PARG, OTULINL, ZNF697, CTNNA3, ME1, RGS9, PLPP7, HSD17B2, RAD1, CCDC171, UNC119B, ULBP2, NMNAT2, KDM4D, KIF23, TAMM41, SIRT4, EAF2, SLC25A40, AGFG1, GJC1, ZNF879, SERINC3, SALL1, RAB12, TMEM106A, NES, NUDT7, KRT34, OLFM1, CORO2B, DSEL, PROZ, COCH, ULK2, KCNRG, HSD17B7, NAP1L5, RGS7, NOL9, MELK, MRS2, DLL3, WDR20, RIBC1, OR52D1, ARHGAP5, BFSP1, UCN2, TTK, CLASP2, CIMAP1C, UQCC6, CALCRL, MYRFL, SETD2, SKA2, ANKRD34A, TMEM204, PPME1, ETNK2, BAG4, SLC35E1, A1BG, ZNF41, HFE, TRPV1, DHX29, NPY1R, SNRNP48, AP4S1, NEK10, KCNMB4, LRRC75A, DKK1, RALGPS2, CSNK1G1, SCHIP1, KIFC1, PZP, RS1, IPO9, UHMK1, L1CAM, COMMD2, CCDC149, FER, PAXBP1, C9orf85, PLEK2, UBL4A, WDR76, HEATR3, TIRAP, CENPE, PTGR3, TMEM132B, LEPR, TGFBRAP1, CD99L2, ANO4, MCM4, CDH12, GPATCH11, ZNF623, CCNB1, TOR1B, CEACAM3, OR4B1, ITPR2, RUBCN, TMLHE, C17orf67, RPRD1A, APMAP, ZNF534, SPG7, MIS12, EIF2B3, CCDC15, MPP1, WEE2, IPPK, DCLRE1B, TLE4, ZBTB34, RLIM, RASGRF1, ZNF365, SLC33A1, TBC1D25, DENND2A, MTFR2, CNOT7, MIA3, RABGAP1L, WAC, IRF8, RARB, ATF2, PLAC8L1, CDAN1, NAT1, HASPIN, NPHP3, TRMT2B, SPDYA, RAPGEF5, PTTG1, UBE2T, POFUT3, MCM10, LUZP1, GCNT1, ANGEL2, JAM2, DDI2, METTL24, FAR2, ANKDD1A, PLEKHA5, TDRD10, AZI2, GPR19, PLCH1, UHRF1, HAUS8, NR1I2, MXD1, DBF4B, DDX60, BICRA, PHLDB1, ANKFY1, SPC25, ABI3BP, PRR16, ST7, EHMT1, BUB1, SEMA4F, HDAC8, IP6K2, ZNF691, ALG9, HEATR9, SMURF2, SUSD5, CGA, MYO19, ANK1, BAG2, CD46, KATNAL1, NQO1, WFDC1, GRAMD1B, GAS2L3, ACTG2, CST1, CRYBA1, PLAU, GINS1, IQCC, ZNF154, SETD6, GCOM1, REN, SOBP, POLN, CMKLR1, DUSP11, ADAM23, IGDCC4, NUP50, DNAJC1, HOXD8, RXFP4, CKAP2, F10, APPL2, HERC4, TMEM236, ANKRD1, DYNC2I1, DHX33, RECK, PHTF1, DNAJC27, TOP6BL, TUBD1, AGO3, PRKCA, CSNK1G3, IL11, MMP10, HELQ, ZNF594, MTO1, CST2, DTL, PLOD1, SEH1L, ARCN1, H2AC20, MITF, EID2, FLVCR1, SCPEP1, DNMT1, BTBD18, ARHGAP11B, RNF24, MGP, C9orf57, ACAN, SLC13A4, C17orf107, SLC4A5, DEFA4, ZNF705G, S1PR3, SLC46A3, NCAPG2, STAMBPL1, FARSB, VWA8, ADAMTSL4, PCDHGB2, CEMIP, SLC38A6, KCNMA1, BHMT2, UPP1, SHCBP1, ADAMTS4, PDCD1LG2, OR56A3, BRIP1, MRRF

Column: srep34730-s4.xls-OCSC_OSC_high_confident-SeqName
Caption: Supplementary File 1
Genes (57): MPP1, BUB1, LRRC28, EFS, OTULINL, HSD17B7, CCDC138, RGS7, ZNF30, ZWINT, CAB39L, PAXBP1, CEACAM3, TMEM204, KCNMB4, CENPE, PPAT, SKA1, PSG5, SYNM, WNT5B, CD163L1, CLSPN, ASPM, C17orf67, CGA, CYP2S1, CALCRL, FRMPD4, EPC1, PTTG1, FKBP1A, F10, KIAA0319, TMEM236, METTL24, CRELD1, SIRT4, PLK1, LIN7A, BAG4, ABHD6, TMEM106A, MYO16, GPATCH11, FOXL2, BHMT2, ANGEL2, ANKRD1, HOXD9, GDAP2, IRAK4, ZBED4, DKK1, CDKN3, DNAJC27, PPARA

Column: srep34730.nxml--Gene_transcription_factor
Caption: ovarian cancer, including poor prognosis (LRPPRC) and sensitivity to cisplatin (ANKRD1), as shown in **Table 1**  Relations among transcription factors; upregulated or downregulated transcription factors in small putative cancer stem cells from borderline ovarian cancer in comparison to those from “healthy” ovaries and to ovarian cancer reported in the literature4849505152535455565758Related to ovarian cancerUpregulatedSOX17ACVR2BCBFA2T2FOXQ1HIVEP3L3MBTL4LRPPRCSIK1SRFTRIM22ZBTB24ZNF148ZNF721DownregulatedANKRD1EPC1FOXL2HOXD9PPARASIRT4ZNF30
Genes (20): L3MBTL4, SIK1, TRIM22, HOXD9, FOXL2, SIRT4, CBFA2T2, ACVR2B, SRF, FOXQ1, ZNF148, ZNF721, LRPPRC, HIVEP3, SOX17, EPC1, ZBTB24, ZNF30, PPARA, ANKRD1
